Paper: PMC9477448
Source: Rummagene, which extracts columns of genes from supplementary tables. Genes are given as human symbols even where the study used another organism, and not in the table's order.

Column: ciac003_suppl_supplementary_material.docx-0-Gene_name
Caption: peripheral blood transcriptomic profiles through the incorporation of biological similarity score (BS) and HiSBiM (**Supplementary Methods**)  Click here for additional data file
Genes (20): ATP6V0E1, DDT, GABARAPL2, PYCARD, NDUFB11, POLR2J, GAPDH, RAB11B, PIGX, RPL27A, HDAC1, SUMO1, SSU72, SPCS1, ARPC2, TUBA1C, MANF, ATP5PF, HNRNPC, ATF4

Column: ciac003_suppl_supplementary_material.docx-4-Gene_Name
Caption: peripheral blood transcriptomic profiles through the incorporation of biological similarity score (BS) and HiSBiM (**Supplementary Methods**)  Click here for additional data file
Genes (6): DDT, GABARAPL2, ATP5PF, ATP6V0E1, SPCS1, PIGX
